Source: Rummagene, which extracts columns of genes from supplementary tables. Genes are given as human symbols even where the study used another organism, and not in the table's order.

Genes (10): ANO3, MYOZ1, HLA-DRB5, MUC5B, GSTM1, RTEL1, GPER1, TSSK4, KMO, SLC35G6
Column: v1.xml-Table_1-Gene

Genes (171): CUBN, URB1, EIF3M, CNTNAP1, NPIPB4, ANO3, KMO, ALOX12B, MAPK8IP3, HAUS1, PTGIR, ZNF814, CETN3, BRSK2, FLCN, COMMD8, CARNS1, LTB4R, CECR2, EGFL8, STARD9, PAPPA, MED21, HLA-DRB5, H6PD, TSSK4, ANKRD61, STAT2, TRMT10B, ATP6V1C2, C1GALT1C1, ADAMTS10, SPTBN5, DNHD1, GPR132, PROSER3, COMMD10, PLEKHG5, YJEFN3, NLGN2, RAD52, INHA, LTF, UVSSA, ADCY4, QPCT, MSS51, CRYGN, GPT, CLCN6, MASP2, PDCD10, ABCA9, SLC25A34, AMT, ANO8, ZNF514, TREH, ATG16L2, COL4A3, KMT2D, CFAP36, LHX4, OBSCN, LRP1, C18orf32, SLC7A6, CHMP4A, MYOZ1, RNF213, SLC28A2, CORO6, MAVS, NPM1, TNS2, CEP15, GPR17, TTLL3, POLR2K, DENND3, DKK3, ACAP3, LENG8, JAK3, PLXNA3, NPIPB5, YBX1, PKD1, SLC2A11, AVIL, TEPSIN, PITPNM2, FLG, NID2, SYNPO2L, PLEC, DIP2A, ZNF276, STAG3, SRRM2, NOS1AP, PAPLN, MYH7B, MRPL32, MTCL2, ACACB, PLEKHH2, ZNF587, GPER1, MSH5, KLC1, EPOR, RAPGEF3, EHBP1L1, GABRE, DCHS1, EME2, PABPC1L, LPIN3, ZBTB16, RSKR, GNB3, POSTN, CUL9, RGS11, NOTCH4, CACNB1, B3GAT1, HSPG2, FBXW12, ZNG1A, DNAH1, HBB, ILK, HLA-DRB1, MMP10, INSRR, MAP3K12, SCTR, POMP, PHYKPL, PNPLA7, MMADHC, ADAM33, GABBR1, GSTM1, UBAP1L, AGAP9, PHF5A, MAPKBP1, NFASC, SCUBE3, JMJD7-PLA2G4B, CPM, CSPG4, MUC6, HAT1, EGLN2, DNASE1, KCNC3, INPP5B, SDHAF3, SLC13A4, C6orf141, TMPRSS6, PLEKHG2, RBM33, RAB4B, ARK2C, XAF1, HOXA6
Column: ogs-26097-Supplementary-Table-1.xlsx-Table_S2-ENSG00000002016

Genes (169): UVSSA, ZNF814, MICAL3, TMPRSS6, KMT2D, POSTN, TNS2, INPP5B, LENG8, ANO3, SLC35G6, DCHS1, SLC28A2, KLC1, TRMT10B, RBM33, PLEC, CUBN, GABBR1, AMT, CUL9, CNTNAP1, JRK, B3GAT1, ADCY4, POMP, CFAP36, BRSK2, MRPL32, TPCN1, EME2, H6PD, CETN3, KCNC3, HSPG2, YJEFN3, NOS1AP, PHF5A, CHMP4A, HLA-DRB1, FLCN, EIF3M, ANKRD61, LTB4R, ADAMTS10, TRIM66, SDHAF3, OBSCN, GET4, XAF1, HAT1, ACACB, RAB4B, MMP10, TREH, PNPLA7, LRP1, ACAP3, MSS51, SCUBE3, ARK2C, ADAM33, POLR2K, ALOX12B, GPR132, BTBD19, PAM16, NOTCH4, PROSER3, RSKR, RGS11, MLLT6, MAP3K12, MAPK8IP3, SCTR, PLEKHH2, HOXA6, HLA-DRB5, COMMD10, MFSD2B, LPIN3, JAK3, ZBTB16, MUC6, C18orf32, YBX1, STARD9, NID2, MSH5, GALNT4, CSPG4, MAPKBP1, SPTBN5, NPM1, MYOZ1, EGFL8, FLG, PLEKHG2, AGAP9, GABRE, PHYKPL, MYH7B, ADAMTSL2, GPER1, EPOR, SRRM2, C6orf141, NLGN2, HBB, PAPLN, LTB4R2, ATG16L2, NFASC, CMSS1, SLC13A4, TAF9, ABCA9, PLEKHG5, SSC5D, RNF213, EGLN2, SZT2, NACA, PABPC1L, CARNS1, FBXW12, DNASE1, CECR2, DNHD1, JMJD7-PLA2G4B, MED21, CRYGN, GPR17, GNB3, AVIL, NPIPB4, NPIPB5, ILK, GPT, INHA, TTLL3, ZNF587, COMMD8, TSSK4, ZNG1A, RGL3, GSTM1, KMO, PAPPA, NPIPB11, SLC2A11, HAUS1, ANO8, QPCT, PTGIR, TEPSIN, EHBP1L1, COL4A3, LY6G5B, TCEAL1, DNAH1, CORO6, STAT2, DIP2A, ATP6V1C2, MMADHC, C1GALT1C1, CPM, SYNPO2L
Column: ogs-26097-Supplementary-Table-1.xlsx-Table_S2-ENSG00000099954

Paper: PMC13795985
